Paper: PMC8785981
Gene lists read by software from the paper's tables and supplementary files (Rummagene). Names were converted to human gene symbols, whatever the organism studied; row order is not kept.

Column: Table10.XLSX-TableS10-Unnamed_1
Caption: Click here for additional data file
Genes (346): A1BG, AAK1, ABI3, ABRACL, ACAP1, AKNA, ALOX5AP, ANKRD28, ANKRD44, ANXA1, ANXA6, APBB1IP, APOBEC3C, APOBEC3G, ARHGAP15, ARHGAP30, ARHGAP45, ARHGAP9, ARHGDIB, ARHGEF1, ARID4B, ARID5A, ARL4C, ATP1B3, ATP8A1, AUTS2, B2M, BCL11B, BCL2A1, BIN2, BRD9, BTG1, BUB3, C16orf54, C1orf56, C9orf78, CALM1, CBLB, CCL4, CCL4L2, CCL5, CCND3, CD2, CD247, CD37, CD3D, CD3E, CD3G, CD44, CD48, CD52, CD53, CD6, CD69, CD7, CD8A, CD8B, CD96, CD99, CDC42EP3, CDC42SE1, CDC42SE2, CDKN1B, CELF2, CHD1, CHST12, CITED2, CKLF, CLDND1, CLEC2B, CLEC2D, CMTM3, CMTM7, CNN2, CNOT6L, CORO1A, CORO7, CREM, CRTAM, CST7, CTSW, CXCR3, CXCR4, CXCR6, CYFIP2, CYRIB, CYTIP, DDIT4, DDX24, DHX36, DOK2, DUSP2, ELF1, ELOVL5, EMB, EML4, EMP3, EPC1, ETS1, EVI2A, EVI2B, EVL, FASLG, FGFR1OP2, FLNA, FLT3LG, FMNL1, FNBP1, FXYD5, FYB1, FYN, G3BP2, GABARAPL1, GAST, GATA3, GIMAP5, GIMAP7, GLIPR1, GLIPR2, GMFG, GNAI2, GNG2, GNLY, GPR171, GPR183, GPR65, GPSM3, GRAP2, GYG1, GYPC, GZMA, GZMB, GZMH, GZMM, HCLS1, HCST, HERPUD2, HLA-A, HLA-B, HLA-C, HLA-DPA1, HLA-E, HLA-F, HMGB2, HNRNPUL1, HOPX, HOXB2, ICAM3, ICOS, ID2, IDS, IFI16, IFITM1, IFITM2, IFNG, IKZF1, IL10RA, IL12RB1, IL2RB, IL2RG, IL32, IL7R, IRF4, ISCA1, ISG15, ITGA1, ITGA4, ITGAL, ITGB2, ITGB7, ITK, ITM2A, ITM2C, JAML, KLRB1, KLRC1, KLRC2, KLRD1, KMT2E, LAG3, LAPTM5, LAT, LBH, LCK, LCP1, LDLRAD4, LEPROTL1, LGALS1, LIMD2, LITAF, LPXN, LSP1, LTB, LY6E, LYAR, MAP3K8, MATK, MBNL1, MGAT4A, MPZL3, MSN, MTFP1, MYADM, MYO1F, MYO1G, NAP1L1, NCF1, NIBAN1, NICOL1, NKG7, NR3C1, NR4A2, NR4A3, ODF2L, OFD1, OSTF1, OXNAD1, P2RY10, PAIP2, PARD6G, PARP10, PARP8, PARVG, PAXX, PBX4, PBXIP1, PDCD1, PDCL3, PDE3B, PDE4B, PDE4D, PDE7A, PELO, PER1, PIK3IP1, PIK3R1, PIP4K2A, PLAAT4, PNRC1, PPP1R16B, PPP1R18, PPP2R5C, PREX1, PRF1, PRKCH, PRKX, PRMT9, PRNP, PRPF38B, PRXL2C, PSTPIP1, PTGER4, PTPN22, PTPN4, PTPN7, PTPRC, PTPRCAP, PYHIN1, RAB8B, RAC2, RALGAPA1, RASGRP1, RASSF5, RCAN3, REL, RGCC, RGL4, RGS1, RGS10, RGS19, RGS2, RHOG, RHOH, RNF125, RNF166, RNF213, RORA, RPL30, RPS27, RPS29, RSRP1, RUNX3, S100A4, SAMSN1, SARAF, SELPLG, SERPINB9, SH2D1A, SH2D2A, SH3BGRL3, SIT1, SKAP1, SLA, SLA2, SLC2A3, SLC38A1, SLC7A5, SMCHD1, SOCS1, SP140, SPN, SPOCK2, SPRY1, SRGN, SRRT, SRSF2, SRSF7, STAT4, STK17B, STK4, SYNGR1, SYTL3, TAGAP, TBC1D10C, TENT5C, TERF2IP, TGFB1, THEMIS, TIGIT, TMIGD2, TMSB4X, TNFAIP3, TNFRSF1B, TNFSF14, TRAF3IP3, TSC22D3, TSPYL2, TTC39C, TUBA1A, TUBA4A, UCP2, USP36, VAMP2, VIM, WAS, WHRN, WIPF1, XCL1, XCL2, YPEL5, ZAP70, ZEB2, ZFP36, ZFP36L2, ZNF331, ZNF683

Column: Table1.XLSX-TableS1-Unnamed_1; Table3.XLSX-TableS3-Table_S3_The_prognostic_analysis_of_autophagy-related_genes_in_TCGA_cohort
Caption: Click here for additional data file
Genes (22): ATG16L1, ATG4C, CD46, CDH6, FBXL2, GABARAPL2, GAL3ST3, HGS, IFNA17, IFNA2, IFNA4, ITGA3, LETM2, MAP1LC3C, MTM1, NEK7, SMURF1, SNCA, TP63, TSC1, UBQLN1, USP9Y

Column: Table11.xlsx-TableS11-Unnamed_1
Caption: Click here for additional data file
Genes (369): A2M, ABCA1, ABI3, ABL2, ACP5, ACTA2, ADA2, ADAMDEC1, ADAP2, AHR, AIF1, AKR1B1, ALOX5AP, ANXA1, ANXA5, AP2S1, APOC1, ARHGDIB, ARL4C, ARL6IP5, ARPC1B, ARRB2, ASAH1, ATP1B3, ATP6AP1, ATP6AP2, ATP6V1B2, ATP6V1F, AXL, B2M, BASP1, BCL2A1, BLVRA, BNIP3L, BST2, C1R, C1S, C1orf162, C1orf54, C2, C5AR1, CALD1, CALHM6, CAPZB, CARD16, CASP1, CAV1, CAVIN3, CCDC88A, CCL2, CCL3, CCL3L1, CCL3L3, CCL4, CCL4L2, CD209, CD300A, CD302, CD36, CD37, CD4, CD44, CD48, CD52, CD53, CEBPB, CFD, CFH, CFLAR, CHMP1B, CKLF, CLEC10A, CLEC11A, CLEC2B, CLEC4A, CLEC7A, CMTM6, CNN2, COL1A1, COL6A1, COL6A3, CORO1A, COX7A1, CPM, CPVL, CREM, CRISPLD2, CSF1R, CSF2RA, CST7, CTSA, CTSB, CTSC, CTSD, CTSL, CTSS, CTSZ, CXCL1, CXCL14, CXCL2, CXCL8, CXCR4, CYBA, CYBB, CYRIA, CYRIB, DAB2, DNAJB6, DNASE1L3, DOK2, DPP7, DPYSL2, DRAP1, DSE, DUSP2, EMP3, ENG, ENPP2, ENTPD1, EREG, EVI2A, EVI2B, EVL, FCER1G, FCGR2A, FCGR3A, FCGRT, FGL2, FHL1, FILIP1L, FKBP10, FLNA, FNBP1, FOLR2, FPR3, FRZB, FYB1, G0S2, GADD45B, GADD45G, GLA, GLIPR1, GLRX, GM2A, GMFG, GNA13, GNAI2, GNG11, GPNMB, GPR137B, GPR183, GPSM3, GPX1, GPX3, GRB2, GRN, GYPC, HACD4, HCK, HCLS1, HCST, HIF1A, HLA-C, HLA-DMB, HLA-DOA, HLA-DQA2, HLA-DRB5, HLA-E, HMOX1, HNMT, HSPA1A, ICAM1, ID2, IFI16, IFI30, IFITM1, IFITM2, IFITM3, IGF1, IGFBP5, IGFBP6, IGFBP7, IGSF6, IL1B, INSIG1, IRF8, ISCU, ISG15, ITGB2, ITM2B, ITM2C, JAML, JUNB, LAIR1, LAPTM5, LCP1, LCP2, LDHB, LGALS1, LGALS2, LGMN, LHFPL6, LIMS1, LIPA, LITAF, LPAR6, LPXN, LSP1, LST1, LUM, LY86, LY96, M6PR, MAF, MAFB, MAP3K8, MEF2C, MFAP4, MFGE8, MFSD1, MGAT1, MGP, MKNK1, MMP14, MMP19, MMP2, MMP9, MPEG1, MS4A4A, MS4A6A, MS4A7, MSN, MYL9, MYO9B, NAMPT, NAP1L1, NCF1, NCF4, NEU1, NFKB1, NFKBIA, NFKBIZ, NINJ1, NPC2, NR3C1, NR4A2, NR4A3, NRP2, OAZ2, OLFML3, OSBPL8, PCOLCE, PDE4B, PDE4DIP, PHACTR1, PLA2G7, PLAT, PLAU, PLAUR, PLD3, PLEK, PLIN2, PLTP, PLXDC2, PMP22, PNRC1, POSTN, PPP1R14A, PPP1R18, PPT1, PRCP, PRNP, PROCR, PTGER2, PTGS1, PTGS2, PTN, PTPRC, PTPRE, QKI, RAB31, RAB34, RAB9A, RARRES2, RB1, RBP1, RBPJ, RCSD1, REL, RGS1, RGS10, RGS19, RGS2, RHOG, RILPL2, RNASE6, RNASET2, RNF130, RNH1, RUNX3, S100B, SAMHD1, SAMSN1, SAT1, SCPEP1, SDC2, SDS, SELENOM, SELENOP, SERPINB9, SERPINF1, SERPING1, SGCE, SGK1, SH2B3, SH3BGRL, SLC2A3, SLC31A2, SLCO2B1, SOCS3, SOD2, SPARCL1, SPI1, SRGN, STAB1, STK4, STOM, STX11, TACC1, TAGLN, TANK, TBXAS1, TCF4, TGFBI, THEMIS2, THY1, TIMP1, TIMP2, TLN1, TMSB4X, TNFAIP2, TNFAIP3, TNFAIP8, TNFRSF1B, TNFSF13B, TPM2, TPP1, TSC22D3, TSPAN4, TUBA1A, TUBA1B, TUBB6, TXNIP, TYMP, TYROBP, UBE2L6, UCP2, VAMP5, VCAN, VIM, VKORC1, VMO1, VSIG4, VSIR, WIPF1, ZEB2, ZFP36, ZFP36L1, ZNF331
